Paper: PMC6198710
Gene lists read by software from the paper's tables and supplementary files (Rummagene). Names were converted to human gene symbols, whatever the organism studied; row order is not kept.

Column: medscimonit-24-7329.nxml--Gene
Caption: in the GSE30929 dataset, and the regression coefficients were −0.676, −0.703, and 0.868, respectively (**Table 2**)  Correlation between DRFS and hub gene expression in liposarcoma of GSE30929 datasetNIP7RPS3MRPL3RPL10LRPL23ARPS23RPS3AMCM2RPL36WDR12
Genes (10): RPS23 RPS3A RPL23A WDR12 RPL10L RPL36 RPS3 MCM2 NIP7 MRPL3
